Source: Rummagene, which extracts columns of genes from supplementary tables. Genes are given as human symbols even where the study used another organism, and not in the table's order.

Genes (14): FLII, INSM1, NKX2-2, SMARCA4, NCAM1, TLE1, SYP, NUTM1, KIT, TTF1, SMN1, CD99, SMARCB1, MYB
Column: 12105_2022_Article_1521.nxml--Marker
Caption: a stepwise algorithmic approach can aid in reaching an accurate diagnosis (Fig. 2, Table **1**)  Immunohistochemistry in differential diagnoses of small cell neuroendocrine carcinomaKeratinSYPCgAINSM1CD56NKX2.2p40CD117MYBS100/SOX10Melan A/ HMB45LCACK20Polyoma virusp16NUTDesminSMACD99Fli1TTF1SMARCB1SMARCA4IDH1/2TLE1SS18::SSX

Paper: PMC10063750
